Gene lists read by software from the paper's tables and supplementary files (Rummagene). Names were converted to human gene symbols, whatever the organism studied; row order is not kept.

Genes (35): ABCC6 ACE ACP5 ADAMTSL2 AGPS AKAP9 ALS2 AMH ANK2 ANKH ANO5 AR ARHGAP31 ARSA ARSB ARSL ARX ASAH1 ATP13A2 ATP6V0A2 ATP7B ATRX B3GALT6 BAG3 BMP2 BMPR1B CACNA1S CACNB2 CCM2 CDH3 CDKN1C CEP290 CHST14 CHST3 CHSY1
Column: aim-26-346-s001.pdf-0-Unnamed_0

Genes (31): AKAP9 AMH ANK2 ARX ASAH1 CACNA1S CEP290 CLCN7 COL4A2 CTSA DCTN1 DLX3 DSP DYNC2H1 ERBB4 EVC EVC2 FBLN1 FBXO7 FERMT3 FGFR3 FLNB FMN1 GALC GHRHR GNPTAB HEXB HPGD HSPG2 HTRA1 KCNQ1
Column: aim-26-346-s001.pdf-3-Unnamed_1

Genes (30): AR CCM2 CDKN1C CILK1 CIZ1 COL11A2 DCTN1 FBN2 GALNS HDAC4 KRT17 LRP5 LRRK2 MMP9 MTHFR NOTCH2 OBSL1 PCNT PINK1 PRRT2 RAI1 SDHA SHH STAR TBP TNNT2 TRIP11 TRPV4 TYROBP VPS54
Column: aim-26-346-s001.pdf-4-LRP5

Genes (32): ABCC6 AKAP9 CIZ1 CTSD DLX3 DNMT1 DSP DYNC2H1 ERBB4 EVC2 FGFR3 FMN1 GAA GALC GIGYF2 GSN HDAC4 HSPG2 LARS2 LRP5 MAPT MYH11 OBSL1 PARK7 PRKAG2 PRKAR1A PSEN2 RAI1 RECQL4 SALL1 SCN1B TBP
Column: aim-26-346-s001.pdf-5-Unnamed_1

Genes (30): ADAMTSL2 AKAP9 AR CIZ1 CSHL1 CTSA CYP11B2 DYNC2H1 EIF2AK3 FGFR3 GAA GALNS GIGYF2 GLB1 HTRA1 KCNH2 KCNJ16 MAN2B1 MYH7 NAGLU PEX14 PRKAR1A PTH1R RAI1 RECQL4 SCN5A SDHA SF1 TBP UNC13A
Column: aim-26-346-s001.pdf-6-SCN3B

Genes (27): ABCC6 ACE AKAP9 ALS2 ANK2 AR ARSB ATP13A2 ATRX BAG3 CEP290 CLN3 COL11A2 COL5A1 CYP21A2 FMN1 HOXD13 NOTCH2 PRKRA RAI1 SCN5A SETX SH3PXD2B SLC25A12 TBP TNFRSF11A VPS54
Column: aim-26-346-s001.pdf-7-RYR2

Genes (32): ARSA ASAH1 ATP6V0A2 ATP7B CLN3 DHCR24 DNMT1 DSC2 DSPP EVC FBN2 FLNA GALNT3 GIGYF2 HDAC4 HSPG2 HTRA1 KCNJ16 LMBR1 MAN2B1 MCOLN1 PCNT PEX19 PRKAR1A RAI1 SCN1B SGCD SLC11A2 SPAST TBXAS1 TREM2 WT1
Column: aim-26-346-s001.pdf-8-Unnamed_1

Genes (31): ABCC6 ARHGAP31 ARX CACNA1S CACNB2 CC2D2A CLCN1 COL2A1 CYP21A2 DRD2 DSPP EVC2 FBN2 FBXW4 FGFR3 FIG4 GIGYF2 GPAA1 HEXA HPGD HTRA1 JPH2 KCNJ12 LRP5 LRRK2 MYH7 PEX10 PEX16 PRKAR1A RAI1 TBP
Column: aim-26-346-s001.pdf-9-AR

Genes (10): PITX1 PRKAR1A PSEN1 RAI1 SGCD SMPD1 SOST TAF15 TBP TP63
Column: aim-26-346-s001.pdf-10-PIGV

Paper: PMC10685830
